Paper: PMC11566167
Source: Rummagene, which extracts columns of genes from supplementary tables. Genes are given as human symbols even where the study used another organism, and not in the table's order.

Column: 40164_2024_581_MOESM1_ESM.xlsx-Sheet_1-Gene_Name
Genes (541): ZZEF1, FYN, PRDX1, UBB, DDR1, HBB, ACTB, CDK17, PNP, PLEC, TIMP1, COL12A1, ARPC4, COL5A1, CD55, GOLM1, CDC5L, VTCN1, ASS1, CD5L, PSMA3, IGFBP2, CD9, DDTL, IGFBP3, QSOX1, APOA1, ORM2, S100A14, COL11A1, PTK7, PRDX5, PDE4DIP, LAP3, CTSB, CD109, DAG1, OLFM4, PGLS, MT2A, SEPTIN9, SOD3, ACTN4, CRISP3, SEPTIN7, C16orf89, UBQLN1, PRSS8, LTF, F9, E2F4, CRABP2, SLC2A1, NLRP14, PSMB8, PSMA4, GNB2, DARS1, CAP1, ST14, CTSL, IDH2, NPC2, OGN, ANTXR1, H2AC4, CLIC1, RPS18, POSTN, RPS14, NID2, EEF1A1, PAFAH1B2, MARCO, AMBP, IDI1, HEBP1, F5, TUBA1B, RHOC, SELENBP1, CCT4, PGM1, ACTC1, CAND1, SFTPA2, PGK1, RARS1, LGALS3, CAPN1, MYH9, P4HB, HEXB, ABCB6, VPS29, OLA1, H1-5, NIBAN1, HSPG2, AZU1, LTA4H, XRCC5, PSMB3, RALA, OSCAR, CPM, SERPINB10, JCHAIN, SPARC, IGLL1, TXNDC17, RAN, F13A1, B2M, EZR, COLEC12, PSAP, HNRNPA1L3, DEFB112, HABP2, GCA, GC, HNRNPAB, TDRD15, SDCBP, CORO1C, SERPINB1, PRTN3, B3GNT7, S100A4, SLF1, IL22, GLIPR2, YWHAB, IDH1, PPIB, MET, DYNC1H1, RPS16, ATP1A1, GSS, DBH, CAMP, SAA1, ALDH16A1, COL3A1, ACTR3, FSTL1, PIGR, CD14, ARF3, B4GALT1, C7, ARHGEF11, ORM1, PRAG1, EHD4, VCAN, VCP, MSN, SEPTIN6, TXN, CBR1, ITIH3, PYGB, LAMA5, TBC1D30, FLNA, PRDX6, REG3A, PSMA2, PADI4, GPI, NAMPT, ARPC5, LMNB1, ALCAM, GFPT1, LCN2, GSTP1, EIF4A1, THNSL1, GDI1, CAPG, PSMB10, PTX3, TMEM71, SIRPA, RPS10, SMS, ABHD12, TCN1, KRT19, HBA1, HLA-B, FSCN1, C4BPB, C1S, CTSD, PGC, IGFBP6, GNAI2, S100A6, CD47, ILF2, ADSS2, ATP6AP1, PSMD2, CAPZA2, HSP90AA1, TKT, YWHAH, TARS2, LOC102724971, RNASE2, ALPL, ACO1, S100A9, EEF1G, STOM, TPRX2, HSPB1, XPO1, FTH1, HEBP2, LTBP2, PLG, TALDO1, CYBB, VTN, HLA-DRB3, CFL1, PODXL2, LGALS3BP, KLK6, COL18A1, ADARB1, PRSS22, GNA12, PPIA, BCAM, IGFBP7, ZNF536, CCDC175, ELANE, LAMA2, MDH2, CAPN2, FGA, NCCRP1, MIF, RAP1B, PDIA3, HNRNPK, MMRN1, NAPSA, CALR, UBE2V1, THY1, RACK1, RP2, PYGL, MUC16, YWHAZ, F10, WFDC2, RAB7A, COTL1, LYZ, RAB11A, HSPA8, VIM, GSTO1, PLA2G7, LDHA, GM2A, SERPINA3, COL6A1, COL6A3, CPNE3, SPON1, COPB2, C1RL, BASP1, CYFIP1, BPIFA2, GYG1, S100P, ENO1, PEX1, AP1B1, CYCS, GLRX, NHERF1, DMBT1, CLEC11A, KRT7, CTSG, FAM3C, PXDN, PARK7, TREM2, BLVRB, COPG1, VASP, TGM2, NDST3, AHCY, LMAN2, HLA-C, H2BC12, ERO1A, WARS1, PVR, PEBP1, H3C1, GPRC5A, MARCKS, DEFA1, CTSH, GP1BA, PARP1, FBLN2, SLIT3, WRAP73, MNDA, DPP4, MUC1, HSP90AB1, HSP90B1, SLC16A3, TAGLN2, H4C1, NEO1, VWF, OXSR1, LRIG1, PGLYRP1, RAC2, S100A16, CLDN3, CA1, GAPDH, NEUROD6, GRB10, COL1A1, MXRA5, SCGB3A2, INTS10, GNAS, TPI1, SEC24C, ITGB1, MMP8, YWHAQ, LSR, ACTR2, CNDP2, CAPZA1, TMBIM1, PTPRF, LCP1, YWHAG, ARF4, CORO1A, TIAM2, BPI, FLG2, OSTF1, KRT8, ANXA3, CAPZB, SPP1, ITGAM, ARHGDIB, GAA, CRP, KLK5, HPRT1, EIF5A, EIF1AY, CLTC, NPEPPS, ADAMTSL2, MPO, SERPINE1, IQGAP1, AKR7A2, PDCD6IP, VAT1, NRP1, PDXK, HBD, PSMA6, PLIN3, ESYT1, AP2M1, UBA1, MSLN, SPTA1, NDRG1, LDHB, COL5A2, CD44, EEF2, LMNA, HNRNPD, PSMB1, PEAK3, NECTIN4, TGOLN2, ALDOA, ABCB9, CFHR5, PKM, MDH1, LARP7, RAC1, RPSA2, MGAT1, EHD1, TNXB, F2, ETF1, TGFBI, ANKRD45, S100A11, APOA4, MYO1C, ITGB2, GALNT5, DIAPH1, FN1, PSMB9, PGM3, HK3, PSMA5, RAB10, TRAP1, S100A12, PPP2R1A, PGD, TNC, CTSC, MASP1, CTHRC1, ACTBL2, DDX39A, TCP1, MMRN2, MEAK7, G6PD, CDC42, INTS13, FASN, TUBB, TACSTD2, SERPINB6, UGP2, COL1A2, ADAMTS13, ACTN1, LPA, GRN, SDCBP2, GFUS, TYMP, RETN, C1R, SLC4A1, CEACAM5, TXNDC5, TUBB3, WDR1, CADM1, GPNMB, KRT13, SORT1, GSR, CD82, CFB, APOE, ARPC2, PAM, PSMB6, ANXA1, ALB, SPINT1, PFN1, ST6GALNAC1, MAP3K3, H1-4, SOD1, SOD2, HSPA1A, THBS1, AGRN, HLA-DRB1, DPT, LRRN4, ALDOC, COL15A1, RPL12, HMGN5, MMP16, SLC2A3, PFKP, HINT1, GDI2, SRPX, PGAM1, TFIP11, CDA, TRIM45, FCGBP, PRDX2, MMP9, DPP3, PLS1, CAT, CPB2, MYL6, S100A8, GNPTG, CORO1B, KPNB1, GBP1, TPM3, CLSTN1, CYTH4, RPS4X, THBS2, PSME2, PHGDH, CA2, NPAT, CD59, NME1, ARPC1B, TLN1, RNPEP

Column: 40164_2024_581_MOESM2_ESM.xlsx-更新__BPI_Task_30869_quant_descri-Gene_Name
Genes (952): SERPINB1, C7, SPP2, H3C1, GNB2, LRP1, TUBB3, VCP, URB2, MYL6, MAP2K7, PTPRF, ACTN1, YWHAQ, TIAM2, SACS, GPRIN1, CTSD, C5, OLFML3, F9, HPRT1, TCP1, CLEC11A, PRSS22, CFP, FLNB, AP1B1, NCCRP1, F5, HEBP1, HINT1, TK2, VTCN1, HEBP2, ARHGDIB, ABHD12, CPB2, ADRA1D, ELANE, G6PD, ZZEF1, PGLS, AOC3, C8A, DMBT1, ITGAM, ADSS2, SEC24C, CLIC1, MET, SCGB3A1, S100A12, KRT13, BTD, PGM3, VPS29, ITGB2, DDX39A, PLTP, PIANP, C8G, FYN, CRISP3, KRT6A, GCA, CALR, INTS13, S100A16, VAT1, ENO1, CLU, HSPA8, SFTPB, IDH2, HTRA1, ARPC5, KSR2, CPZ, MMP9, LRG1, PEBP1, TPI1, PROZ, RACK1, COL5A1, COPG1, CAPN2, VWA5A, APOB, LBP, HLA-B, GSTP1, HKDC1, HSPG2, TRDN, APOM, MNDA, PLS1, RABGGTA, HLA-DRB3, ITIH2, SERPINB6, SERPIND1, FAH, OAS2, CLEC3B, BST1, ABCB11, SERPING1, ITIH1, ADAMTS2, GPNMB, MASP1, KRT2, POSTN, ARPC2, RPS4X, KPNB1, JUP, GSTO1, DYNC1H1, PFKP, DSP, ACSL6, PKM, SCGB3A2, FGA, PEBP4, PSMB4, ERO1A, OLA1, PSMA6, HSPB1, EIF5A, NPEPPS, MBL2, SPINT1, F13A1, F11, SLC1A5, CYFIP1, PZP, DPP3, COL12A1, FSCN2, DEFA1, ISLR, USP24, HLA-C, TAGLN2, VPS53, NAGK, VIM, LDHB, KRT16, EFEMP2, UGP2, ABI3BP, OMD, CA1, SERPINB10, ITIH3, H4C1, CTSB, APOA1, CFH, PSMA5, SDC1, GGCT, CDH1, PLEC, GUCY2F, MAP9, SERPINF1, LTBP1, RARRES2, ENPP2, STAB1, KRT14, ANPEP, OAF, MSN, CFHR1, TXNDC2, PTGDS, DHX9, TNC, CD44, VASP, BASP1, HK3, SERPINA10, NEUROD6, SRPX, NCAM2, NRDC, XRCC5, PNP, PYGL, LAMA2, TUBB, ADCY3, GGH, ATRN, KRT77, FBLN2, SCYL2, FLNA, SERPINA5, EZR, CPM, FBLN5, PTGFRN, CNTN4, FBLN1, FLG2, CCT5, FSTL3, PCYOX1, SERPINA4, TMEM71, ILF2, APOA2, BPI, ADK, GDI1, SHROOM3, GSN, TXN, C2orf42, MYH9, UBE2V1, PVR, CAND1, PLA2G7, F12, INTS10, ACTBL2, ACTR2, PRDX2, IGFALS, WRAP73, CPNE3, PGM1, CAPZA2, RPL12, ACO1, C4BPA, INHBC, EEF1G, PSMA4, GP1BA, LMAN2, ABCB6, COL6A3, H2AC4, VASN, SOD3, ZNF705G, RNASE4, PARK7, OFD1, REG3A, HEXB, PGLYRP1, CAMP, CADM1, CTSC, TTR, ECM1, ICAM1, ATP6AP1, ALB, COPB2, CAPZB, CLDN3, SEPTIN6, EEF1A1, NCAM1, COL11A1, RBM15, PSME2, CTHRC1, CFI, MARCO, CLTC, AHSG, RAP1B, GPR18, ANG, C4A, IGFBP6, ADAMTS13, ENG, C1QC, ANXA6, BAIAP2, ADAMTSL4, NAMPT, PAM, SPP1, SHBG, APOD, CD5L, MT2A, CDH13, A1BG, LSR, RPSA2, TKT, S100A9, HNRNPAB, HSPA5, CPN1, PON1, DAG1, CHI3L1, KRT19, AP2M1, CD47, NID2, OSCAR, DPP4, SELENOP, ATXN2L, TACSTD2, GNAI2, SLC2A3, A2M, SOD2, CD55, PSMB10, TRIM45, IL1RAP, APOC2, LTBP2, LCP1, MAP3K3, ADARB1, SLFN12, KRT8, PADI4, PNMA8B, XPO1, POLR3C, PON3, ACTR3, HSP90AA1, PGAM1, CFB, APCS, RAN, HSPA1A, PARP1, SLC3A2, EHD4, CCDC126, LTF, LRRN4, HBD, EEF2, NHERF1, KNG1, GPLD1, ACTR10, CD14, PPP2R1A, C4BPB, GSS, MASP2, GPX3, PDIA3, PSMA3, ACLY, CNDP2, IGFBP2, ZNF469, LGALS3, IFI16, IL18BP, CTSL, PNPLA8, SORT1, SEPTIN7, ARPC1B, CNDP1, LYVE1, LRIG1, LAMP2, MMP8, SERPINE1, TBC1D30, TREM2, HABP2, PGK1, C1QB, C4B, MPO, PSMB9, TYMP, GPT, BCHE, HSPA14, EIF1AY, NPC2, KRT7, SMC4, APOF, PRG4, VWF, COL4A1, ZFHX3, OGN, FTH1, CPSF1, C3, IMPA1, CDA, MUC16, H2BC12, SDCBP, ST6GALNAC1, MAN2A1, WDR1, TIMP1, CORO1A, ICAM2, TLN1, CORO1C, FBXL5, S100A11, CSF1R, CEACAM8, NIBAN1, S100A8, MB, WARS1, MXRA5, AZU1, TXNDC17, ANXA1, NDST3, MRC1, KRT6C, AZGP1, B4GALT1, IGF2R, MMRN1, COPG2, IDH1, GOLM1, CD163, ALPL, PTK7, OLFM4, APOC1, GFUS, KRT10, APOE, WFDC2, AKAP9, SPARC, RNASE1, DBH, LCAT, TMBIM1, NCKAP1, SERPINA7, COL15A1, VNN1, APMAP, ABCC2, ALCAM, MDH1, FGB, PHACTR3, KLKB1, PDCD6IP, C1QA, THBS4, PRDX1, PLG, MEAK7, CAPN1, B3GNT7, PDXK, C6, IL1R2, PAFAH1B2, LARP7, SLC4A1, PGD, PXDN, APLP2, DSG1, OVCH2, ACAT2, COLEC12, PEX1, PGC, C9, RAB10, ACTN4, CRELD1, ROBO4, LAMC1, APOL1, ADAMTSL2, UBQLN1, LTA4H, ARHGEF2, HMGN5, PROS1, NRP1, MIF, CHST9, GOT1, PTX3, CORO1B, TGFBI, MGAT1, CAT, MEGF8, BNC2, AGRN, EFEMP1, KRT9, PLXDC2, INCENP, HBB, HRG, CAPG, PSMB1, NEO1, RHOC, SHANK3, THBS2, TCN1, ESD, GALNT5, ATP1A1, SLC2A1, SIRPA, FCGR3A, PTPRG, DHX15, TERT, YWHAZ, HPX, NECTIN4, PRPH2, KLK6, LPA, NOTCH3, IGFBP3, APP, F10, BOC, SOD1, HSP90B1, FASN, OSMR, PDE4DIP, RPS14, RALA, CFHR2, IGF2, CBR1, ORM2, RBP4, AHNAK, SERPINA1, BIRC6, CP, RFC1, FTL, ESYT1, COL3A1, FETUB, RPS2, COTL1, MGRN1, SPTA1, SERPINC1, HNRNPA1L3, COG4, APOH, MARCKS, AHCY, ALDOC, MYO1C, AFM, FCN2, HP, COL1A1, FAM3C, GPRC5A, GBP1, SERPINA3, RP2, RAI14, COL1A2, ATP6V1B2, CTSS, APOA4, QSOX1, RAB5C, AMY1B, ST14, UBA1, PGLYRP2, ADGRE5, TXNDC5, EMILIN2, UBB, MUC1, PSMB8, CTSH, C11orf16, GDI2, TGOLN2, FCN3, COLEC11, AARS1, B3GNT2, PSMA2, RNASET2, TARS2, HPR, B2M, SVEP1, ARF4, COMP, ITIH5, SPON1, FBLL1, KLK5, NLRP14, ANTXR1, DCD, SELENBP1, S100A6, CDC5L, C1R, ABCB9, COL5A2, LRSAM1, CYCS, F13B, RAB7A, ZNF536, CTSA, FGG, CEACAM5, GRB10, ACTB, LGALS3BP, CLSTN1, TMEM135, CCT4, FBN1, C1RL, SERPINF2, PRAG1, ITGB1, CRTAC1, OSTF1, ACTC1, RAC2, YWHAH, THY1, PLCH1, HLA-DRB1, PIK3IP1, COPA, GALM, VPS35, HNRNPK, DDTL, PRSS8, GLT6D1, S100A4, PRDX5, IGFBP7, GNB1, LAP3, PODXL2, LMNA, LECT2, NCOA6, RPS10, DKK3, ETF1, FIGLA, SH3BGRL3, GNAS, HPCAL1, PLPPR1, CDH6, RAB11A, MAGEE1, RNASE7, HGFAC, SFTPA2, NDRG1, RPS20, PPM1M, CA3, CRP, PPIB, SELL, MST1, ANTXR2, PROC, CYBB, CDH5, PPIA, MACF1, NEURL1, THBS3, ALDH16A1, LYZ, CALM1, SBSN, GC, COL4A2, ISG15, SLIT3, THNSL1, CFHR3, PEAK3, TALDO1, C8B, CLIC4, C1S, PIP, S100P, MAN1A1, RNPEP, PYGB, CA2, GYG1, TGM2, AGT, PHGDH, OLFM1, HRNR, FSCN1, PSMA7, CAPZA1, PCLO, SEC24D, ARF3, GLRX, P4HB, VCAN, CYRIB, GAS2L2, RPL15, CASP14, DIAPH1, SMS, TRAP1, MMRN2, KRT3, PRG2, CTSG, LCN2, CILP, TUBA1B, ARHGEF11, ITIH4, SAA1, SND1, CNTN1, TF, SLC16A3, PSMB3, COL18A1, ASL, KRT5, DARS1, ZNF534, MMP16, NPAT, PLIN3, GSR, PLAU, APOC3, CAP1, EGFR, YWHAB, RARS1, STOM, ARPC4, KRT78, S100A7, RPS18, TFIP11, RAB1A, BLVRB, VTN, LDHA, RETN, LAIR1, SAR1A, RPS16, MFAP5, TPRX2, THBS1, DPT, YWHAG, PSMB6, VCAM1, CRABP2, SLF1, TIMP2, ZG16B, VSIG4, CFAP47, H1-5, PITPNA, NRP2, SFRP4, PSMD2, PCOLCE, LMNB1, BPIFA2, GLIPR2, NAPSA, DMRT2, RAC1, MYO1B, TNXB, F2, IQGAP1, PIGR, TFRC, PSAP, DDR1, LDHAL6B, CFHR5, MCAM, NBL1, CDC42, ANKRD45, CFD, SEPTIN9, HNRNPD, LUM, ORM1, RNASE2, OXSR1, ARPC3, KRT80, CD59, EHD1, CCPG1, TBC1D2, TDRD15, SSC5D, PFN1, FN1, ALDOA, BLVRA, IGLL5, CD82, MDH2, IGLL1, SERPINA6, PRTN3, PI16, SPARCL1, CSE1L, CDK17, PPP4R4, EIF4A1, PEPD, KIAA0825, ITLN1, ANXA3, CEP290, LY96, JCHAIN, MSLN, GAA, CTBS, GRN, IL6ST, GFPT1, GNA12, CD9, AMBP, NEU1, RCN1, ICOSLG, FCGR2A, E2F4, S100A14, LGALS1, LOC102724971, CST3, C16orf89, CFL1, GM2A, CETP, DEFB112, H1-4, KCNA1, SDCBP2, CD109, IDI1, NLRC4, SEMA4B, LAMB1, ASS1, MCF2, GAPDH, ADIPOQ, LAMA5, CYP11B2, PROCR, CYTH4, CLDN7, KRT1, CCDC175, FCGBP, RBM14, LONRF1, PPP1R3D, PRDX6, COL6A1, BCAM, SAA4, MMP2, TPM3, STEAP4, CHL1, NID1, ANXA2, C2, AKR7A2, GNPTG, FSTL1, HBA1, HSP90AB1, IL22, GPI, NME1, CPN2, AEBP1
